Paper: PMC10849849
Source: Rummagene, which extracts columns of genes from supplementary tables. Genes are given as human symbols even where the study used another organism, and not in the table's order.

Column: jvms-86-018.nxml-Table_2-Gene
Genes (13): ZAP70 PRKCQ CD3E CCL3 ITK CCL5 TBP CCL4 CD28 LAT CD8A ABCB1 CTLA4

Column: jvms-86-018-s001.pdf-1-Gene_symbol
Genes (37): ADAMTS16 S100A5 GRID1 A4GALT RAB19 SLC16A5 KRT23 NDNF BMERB1 TNFRSF8 WIPF3 LGALS3 USH2A ELAPOR2 ERICH3 TOX2 EOMES CTSW CD27 TG DUSP4 ANKRD55 SAA1 AMPH MAST4 NMB SH2D1A PDCD1 RHCE LAG3 PLEC PALMD RUNX1T1 FOSB DPP4 PRF1 GZMB

Column: jvms-86-018-s001.pdf-2-ESYT3
Genes (38): RFLNA LXN MLLT3 CD3E DOK2 SH2D2A PLS3 SPSB1 FRMD6 ANKRD22 GRM5 C1QTNF2 CRACDL PAFAH1B3 CD84 ZSCAN18 BCAR3 LBH ITGA6 SLC16A12 LAT ATP2B4 CCL5 ADAMTS14 PRKCH CRIP1 CD109 CD5 ANK3 PRDM14 GPCPD1 CCL3 CTLA4 SERPINB9 DNM3 S100A8 PDGFD ZNF551

Column: jvms-86-018-s001.pdf-3-ENSCAFG00000032335_1
Genes (36): ITK PRKCQ PGPEP1L ECE1 CD160 DNAH7 SIDT1 CELSR1 OTX1 DLGAP3 MYO18B EFHC2 AHNAK DNAH14 ROR2 CD6 HPS4 EPB41L2 CHST12 ANXA2 TUBB6 CPNE8 INSC IL21 SERPINB10 ZAP70 GRIP1 CCL4 ATP6V1C2 ABCB1 WNT5A KCNJ5 CRLF2 IER3 RGS10 CHST7

Column: jvms-86-018-s001.pdf-4-ADAM11
Genes (30): TBXAS1 PLCE1 CD59 METRNL ADAMTS7 PTK7 SCAMP5 CFTR TGFB1 MID1 EGR2 CD8A P2RY11 ITIH5 ASPA SVIL PRR5L TMEM61 MYRFL CACNA2D2 CD28 ATP8B4 NPPC CLCN4 SYBU S100PBP HOOK2 GZMK TBX21 TGFBR3
